Paper: PMC5872397 (part 1 of 7)
Source: Rummagene, which extracts columns of genes from supplementary tables. Genes are given as human symbols even where the study used another organism, and not in the table's order.

Column: 13059_2018_1420_MOESM1_ESM.xlsx-Table_S5-Unnamed_1
Caption: tissue was transplanted into mice as described previously to create patient derived xenografts (PDX) [**1**]  Tables S1-S21. (XLSX 1010 kb)
Genes (372): ABCA5, ABHD3, ABRAXAS2, ADAM7, ADAMTS17, ADCY9, ADIPOR2, AFF4, AHCYL1, AIDA, ALCAM, ANAPC1, ANGEL2, ANOS1, ANP32E, AP2B1, APH1B, ARFGEF1, ARFGEF2, ARHGAP31, ARHGEF12, ARHGEF7, ARL5B, ARMCX6, ASB1, ATP11C, ATRX, B3GALT1, BCL2, BCL2L1, BCLAF3, BLOC1S5, BMAL2, BNIP2, BOD1L2, BRD1, BRPF3, BTBD9, C17orf75, C5orf24, C8orf34, CADM2, CALU, CAMTA1, CARF, CASP7, CASP8, CASP9, CASZ1, CCDC7, CCDC91, CCDC9B, CD44, CDC14B, CDC27, CDCP1, CELF4, CEP120, CERS5, CHDH, CHIC2, CHMP2B, CHMP5, CHODL, CLN5, CLPTM1L, CNOT9, CNR1, CNTNAP2, COG5, COL4A2, COLEC10, CORO2A, CREB1, CRH, CSF1, CSNK1G3, CTNND1, CTNND2, CXCR3, CYP2U1, DCLK2, DDX5, DIXDC1, DLX1, DOK4, DPP6, DPY19L3, DROSHA, DSC3, DSG1, DUOX2, EDEM1, EGF, EIF5B, ELMOD2, EMC8, EPM2AIP1, ERBB4, ERCC4, F11R, FAM168A, FANCC, FBRSL1, FCHO2, FEM1C, FRG2C, FUBP1, GABARAPL1, GADL1, GET1, GLYATL3, GNG12, GPATCH8, GPBP1, GRAMD4, GRIA1, GRM6, GRM7, GUCY1A2, GXYLT1, HACD2, HIF1A, HIPK3, HMGCR, HNRNPK, HOXD10, HPN, HYCC1, HYLS1, HYOU1, IFT27, IFT56, ILDR1, IMPACT, ING3, INTS2, IRF2BP1, IRF8, ITCH, ITGB3BP, ITGBL1, JMY, JOSD1, KALRN, KCNC4, KCNJ15, KCNK2, KCNV2, KCTD16, KIAA0319, KIF14, KLHL42, KMT2E, KRT6C, LACTB, LAMP2, LCLAT1, LGI2, LHX3, LMO4, LPCAT2, LPIN2, LRRC7, LRRTM2, LRRTM4, LURAP1, LYRM4, LYSMD1, MAGEC2, MAGI1, MAK16, MAN1A2, MAOA, MAP1A, MAP1LC3B, MAP2K4, MAP3K9, MAP9, MAPRE2, MARK1, MARS2, MASP2, MBNL3, MIDEAS, MMGT1, MMP16, MPRIP, MS4A4A, MSL2, MTSS1, MYOZ3, N4BP2L1, NAALAD2, NALF2, NBPF19, NCOA4, NFASC, NIN, NLK, NMB, NOL11, NR2C2, NR4A3, NRG1, NSD2, NWD2, OC90, OMD, OSBPL7, OSTM1, PAIP2B, PANK3, PARG, PATZ1, PCDH19, PCDH7, PCLO, PDE8B, PGPEP1, PHF12, PHTF2, PHYH, PIGG, PIK3C2B, PIK3CB, PIK3CG, PIP4K2B, PIP4K2C, PKHD1L1, PLCXD3, PLD6, PLEKHM3, PNMA2, POGLUT3, PPIP5K2, PPP1R8, PPP2R5C, PRKG1, PRKRA, PROX1, PRRC2B, PSME4, PSTPIP2, PTP4A1, PTPN11, PTPRD, PTPRM, RAB39B, RALY, RAP1GAP2, RAPGEF2, RAPSN, RBM24, RBM39, RBMS1, RBP3, RELA, RGMB, RHOA, RIBC1, RIC3, RIMKLA, RMC1, RNF144B, RNF26, RNF4, RNF7, RPS6KA5, RRAS2, RSKR, RUNX2, RYR2, SACK1B, SANBR, SAR1A, SDE2, SELL, SEMA3D, SENP2, SIAE, SINHCAF, SIRT1, SLC14A1, SLC16A7, SLC1A2, SLC25A17, SLC25A23, SLC25A32, SLC25A40, SLC39A1, SLC41A2, SLC4A7, SLC9A6, SLITRK1, SMAD2, SMAD3, SMG7, SMURF2, SNX27, SOD2, SORBS1, SORBS2, SOSTDC1, SOX11, SPAG9, SPIN1, SPRING1, SRSF5, SSC4D, SSMEM1, ST8SIA3, STARD3NL, STEAP4, STIL, STK39, STT3A, SUSD6, SUV39H2, SYNE2, SYT1, SYT16, TADA2B, TAOK1, TARBP2, TET1, TET3, THADA, THPO, THSD4, TMEM254, TMEM33, TMPRSS11A, TOP2B, TPM3, TRABD2B, TRAM1, TRAPPC13, TRAPPC4, TRDN, TRMT6, TRPC6, TSLIG2, TSPEAR, TTLL1, UBN2, UNC5C, USP28, USP44, USP9X, VANGL1, VANGL2, VKORC1, VPS13D, VTA1, WNK1, WT1, YWHAB, ZBTB21, ZBTB47, ZC3H11D, ZFP91, ZFYVE16, ZNF28, ZNF334, ZNF43, ZNF460, ZNF695, ZNRF1, ZNRF3, ZPR1, ZSWIM3

Column: 13059_2018_1420_MOESM1_ESM.xlsx-Table_S5-Unnamed_2
Caption: tissue was transplanted into mice as described previously to create patient derived xenografts (PDX) [**1**]  Tables S1-S21. (XLSX 1010 kb)
Genes (13): ABCC3, APOLD1, ARHGAP23, EVL, EYA4, GATA2, JMY, PLN, SDCBP2, SF3A2, TMEM141, TMPRSS2, ZNF362

Column: 13059_2018_1420_MOESM1_ESM.xlsx-Table_S5-Unnamed_3
Caption: tissue was transplanted into mice as described previously to create patient derived xenografts (PDX) [**1**]  Tables S1-S21. (XLSX 1010 kb)
Genes (227): ABCD3, ABHD13, ACOX1, ADAM28, AFF4, AIMP1, AMMECR1L, ANKRD12, AP3M1, APAF1, ARCN1, ARF6, ARHGEF4, ARL5A, ARPP21, ASCC3, ATE1, ATF1, ATRN, B3GALNT1, B3GNT5, B4GALT2, BHLHE22, BPTF, BTN3A1, BTN3A2, BZW2, C3orf52, C5orf63, C9orf72, CBX4, CCDC186, CD84, CD96, CDS1, CERT1, CNOT7, CNTN1, COL4A5, COPS4, CREBZF, CSRP3, CTTNBP2, CYP4F11, CYTL1, DCAF7, DCP2, DHRS7B, DNAJB14, DOCK5, DRAM1, DSTN, DSTYK, DYNC2H1, EEF2K, EIF3A, ELF3, ELOVL2, EOGT, EPHA5, ESRRG, ESYT2, ETF1, ETFBKMT, EXPH5, EXTL3, FAM120A, FAM135B, FAM81B, FCGR3B, FMR1, FN1, FOXN2, FYTTD1, FZD4, GABRA2, GAS7, GCNT2, GFPT1, GLIPR2, GLT6D1, GRIA1, GTPBP4, HERC4, HLA-DOB, HOXC10, HS3ST4, HSPA13, IFNGR1, IL6ST, INO80, JADE2, JAZF1, KALRN, KCNJ4, KIAA0825, KLHL24, KLHL8, KMT2C, LCOR, LOC100996709, MAGEB4, MAGT1, MALL, MAP4K3, MBNL2, MID1, MIDN, MIER3, MIMS1, MINDY2, MLLT11, MLLT3, MORC1, MSL2, MTMR4, MTPN, MTSS2, NCBP2, NECAB1, NMT1, NONO, NOVA1, NT5C2, NUP50, NUS1, OSBP, PATZ1, PBLD, PBX3, PCDHB14, PCSK5, PDK1, PDSS2, PHEX, PHF21A, PLAAT2, PMP22, POLR3B, PPARGC1A, PPP1R14C, PPP1R18, PPP2R2A, PRDM2, PRLR, PRPF38B, PSD3, PSME4, PTCHD4, PTGES3, PTPDC1, PTPRG, PUS3, PWWP2A, RAD51B, RADIL, RAP2C, RBM41, RBM7, RDX, RFX6, RGS4, RHCG, RIMKLB, RIMS2, RIN2, RNF139, RPGRIP1L, RPUSD4, RXYLT1, SAXO6, SEMA4C, SERF2, SETMAR, SFXN3, SGIP1, SHE, SIKE1, SLAMF7, SLC12A2, SLC12A4, SLC15A2, SLC33A1, SLC60A2, SLC7A3, SMARCD1, SNRK, SNX1, SOCS7, SP8, SRR, SRSF1, STMP1, STRN3, STX17, SYTL4, THNSL1, TM9SF3, TMEM161B, TMEM178B, TNRC18, TPCN2, TPK1, TRERF1, TRPC4AP, TRPM8, TSC22D2, TSPAN5, UBE2K, UBE2R2, UBR1, UGGT1, UQCC1, USP25, VPS13B, WDR43, XPO7, XYLT1, ZBTB1, ZBTB10, ZDHHC6, ZEB1, ZNF148, ZNF407, ZNF732, ZNF770, ZNF879

Column: 13059_2018_1420_MOESM1_ESM.xlsx-Table_S5-Unnamed_4
Caption: tissue was transplanted into mice as described previously to create patient derived xenografts (PDX) [**1**]  Tables S1-S21. (XLSX 1010 kb)
Genes (691): ABCB9, ABCC1, ABCC2, ABCF2, ABCG4, ABHD17A, ABHD4, ADAM11, ADAM19, ADAM30, ADAMTS14, ADAT2, ADCY1, AGAP3, AGPAT1, AGPS, AKR7A3, ALDH3A2, ALKBH4, ALPP, ALX4, AMER1, AMPD3, ANKRD33, ANKRD34A, ANO10, AOPEP, AP1M1, APBB1, AQP6, ARGLU1, ARHGAP1, ARHGAP18, ARHGAP35, ARHGAP36, ARHGEF16, ARID3A, ARID3B, ARMC9, ARNT2, ARPC4-TTLL3, ARPC5, ARRB1, ARRDC1, ARRDC2, ASB1, ASB4, ASB5, ASB6, ASB7, ATP1A2, ATP1B2, ATP8B2, ATP9B, ATXN7L3, ATXN7L3B, B4GALT1, B4GALT2, BAIAP2, BAIAP2L2, BBS1, BBS4, BCAM, BCL2L13, BEST3, BICDL1, BLTP2, BMF, BSDC1, BSN, BTN2A2, C19orf12, C1orf167, C2orf68, C3orf18, CABLES1, CACFD1, CACNA1C, CALCOCO1, CALN1, CAMK2A, CAPN15, CARHSP1, CARMIL3, CASZ1, CBFA2T3, CBX6, CBX7, CC2D1A, CCDC102A, CCDC9B, CCR7, CD44, CDC14B, CDC25A, CDC42BPG, CDCA3, CDH23, CDK18, CDR2L, CDYL2, CENPB, CEP85, CERS1, CFAP57, CHAC1, CHD5, CHRDL1, CHRNA2, CIMAP3, CLCN7, CLDN18, CLEC14A, CLIP2, CLIP3, CLN8, CLSPN, CMKLR1, CNDP2, CNPY3, CNST, CNTFR, COL23A1, CORO7, COX10, CPEB4, CPLX2, CPLX4, CPNE5, CPSF7, CRTC1, CSDC2, CTNNBIP1, CX3CR1, CYFIP2, CYTH4, DAG1, DAGLA, DCAF17, DCAF7, DDX6, DENND1A, DENND4C, DERL3, DESI1, DHRS7B, DIAPH1, DIPK1B, DLEC1, DLGAP3, DMBX1, DNAJB1, DNAJB2, DND1, DNMT3B, DOC2B, DOK2, DRC9, DRD1, DST, DTWD1, DTWD2, DUSP8, E2F2, ECE1, ECE2, EDC4, EEPD1, EGFLAM, EHD3, EIF1AD, EIF4E3, ELFN2, ELL, ENAH, EPB41L4A, EPC1, EPHA4, EPHA8, EPN2, EPOP, EPS8, ERAL1, ERBB2, ERF, ERGIC1, ERP29, ESS2, EXTL3, EYA1, FAM107A, FAM167A, FAM174B, FAM222B, FAM234A, FAM53B, FBRSL1, FBXL19, FBXO41, FCMR, FGD1, FGF1, FHIP2B, FHL2, FIBCD1, FIGNL2, FMNL3, FNDC10, FNDC5, FOSL2, FOXA2, FOXD3, FOXN1, FOXP4, FUT5, FXR2, FXYD6, GAB2, GABARAPL1, GAL3ST3, GALNT16, GARIN3, GARRE1, GATA2, GATAD2A, GATAD2B, GDAP1L1, GIGYF1, GIT2, GLDC, GLI1, GLIS2, GNAZ, GNG7, GPD1, GPR156, GPR45, GPSM1, GRAMD4, GRINA, GSK3B, GSPT1, GYPC, H6PD, HDAC1, HDAC11, HDAC7, HECW2, HEMK1, HHIPL1, HIC1, HIC2, HIP1, HMGA1, HNF1A, HOXC5, HPCAL1, HPCAL4, HPS1, HRAS, HRH2, HS1BP3, HSPB7, ICOSLG, ID2, IFFO2, IFITM10, IFNLR1, IGF2BP2, IGF2R, IGLON5, IL12RB2, IL1R1, IL1RAP, ILF3, IMPACT, INPP5F, INPPL1, INTS3, IQSEC3, IRF1, ISG20L2, ISYNA1, ITM2C, JPH3, JRK, JUP, KAT7, KCNC1, KCNC4, KCNE4, KCNJ11, KCNK15, KCTD11, KCTD15, KCTD21, KDM2A, KDM6B, KDM7A, KEAP1, KIAA0040, KIF1A, KIF3B, KIFC1, KIFC2, KLF11, KLF17, KLHDC8B, KLHL18, KLHL25, KMT5C, KNDC1, KPNA6, KRT76, KSR1, KXD1, KY, LDB1, LDHD, LDLRAP1, LETM1, LFNG, LHFPL4, LHX6, LHX9, LIMK2, LIMS3, LINGO4, LMBR1L, LMOD1, LOC102723996, LPAR2, LPAR5, LRIG2, LRRC15, LRRK1, LYNX1, MADD, MAFG, MAP2K3, MAP2K7, MAP3K11, MAP3K14, MAP3K9, MAPK13, MAPK8IP3, MAPRE3, MAT2A, MAU2, MCRIP2, MDGA1, MECP2, MECR, MED22, MEGF8, METTL1, MEX3A, MGAT3, MGME1, MGRN1, MICOS10-NBL1, MIEF2, MIEN1, MKNK2, MKRN1, MLEC, MLLT1, MLLT6, MMP15, MN1, MNT, MOSPD3, MRPL38, MTCL2, MTSS2, MYL3, NACC1, NACC2, NALF2, NBEA, NBL1, NCAM1, NCAPH2, NCDN, NDE1, NECAB3, NECTIN1, NEUROD2, NFAM1, NFASC, NFIC, NFYA, NFYC, NGFR, NINJ1, NKPD1, NMNAT2, NOL6, NOS1AP, NOVA2, NPTX1, NR2C2, NSD1, NTSR1, NUDT16L1, NUP210, NYX, OBI1, ORAI2, ORAI3, ORMDL3, OSBP2, OSBPL3, OSR2, OTUD5, P2RY2, P4HB, PABPN1, PACS1, PAIP2B, PAK5, PARP1, PAX7, PCID2, PCYT1B, PDE6G, PDGFRB, PGCKA1, PHF19, PHF21A, PHLPP2, PI4KB, PIGV, PIK3IP1, PIP4K2B, PIP5K1C, PITPNM2, PITPNM3, PKD1, PLA2G15, PLA2G5, PLAGL2, PLEC, PLEKHO2, PLK3, PLPP7, PODXL, POFUT1, POLR1D, POU2F2, PPM1H, PPP1CB, PPP1R11, PPP1R16B, PPP5C, PRH2, PRIMA1, PRKN, PRPF19, PRRG2, PSMD11, PSTPIP1, PTGIR, PTPA, PTPN9, PUS10, RAB11FIP4, RAB11FIP5, RAB3D, RABEP2, RALGPS1, RANBP10, RAP1GAP, RAP1GAP2, RARG, RASGRP4, RASL10B, RASL12, RAX, RBBP4, RBFOX2, RCC2, RCE1, RCN3, REEP2, REXO4, RGMA, RHBDF2, RHBDL3, RHCG, RHOBTB1, RIC8A, RILPL1, RIMS4, RITA1, RLF, RNF144A, RNF19B, RNF216, RNF220, RNF32, RNF44, RNPEPL1, RRP36, RUNX3, RXRA, S100B, SAMD10, SAMD14, SASH3, SBK1, SCFD2, SCPEP1, SCUBE3, SDC3, SDC4, SDCCAG8, SEC14L1, SELENON, SEMA4A, SEMA5B, SEMA6B, SEMA7A, SETD4, SGO1, SGSM2, SH3BGRL2, SH3GL1, SHANK2, SHISAL1, SLAMF7, SLC12A5, SLC12A7, SLC1A5, SLC25A12, SLC25A29, SLC26A1, SLC26A9, SLC29A2, SLC35E2B, SLC45A4, SLC48A1, SLC6A13, SLC7A8, SLC8A1, SLIT2, SMG6, SMO, SMPD3, SMYD1, SNAP29, SOFU1, SORCS1, SORT1, SP1, SPATA2L, SPON1, SPRY4, SPSB4, SRGAP3, SRRM4, SS18, SSH2, SSTR3, ST14, ST3GAL3, ST8SIA2, STAP2, STAT2, STIM2, STK25, STRADA, STX6, STYK1, SUFU, SUN2, SWI5, SYK, SYNGR1, SYNPO, SYPL2, SYT12, SYT7, SZRD1, SZT2, TACC1, TACC2, TAL2, TANC2, TBC1D13, TBC1D14, TBC1D16, TBC1D2, TBC1D20, TBC1D24, TBX15, TCEANC2, TDG, TEAD2, TERT, TEX264, TFCP2L1, TGM2, THSD4, TLCD2, TLN2, TM9SF4, TMED3, TMEM151A, TMEM151B, TMEM229B, TMEM273, TMEM86A, TMEM8B, TMPRSS13, TNFAIP1, TNFRSF8, TNPO1, TNPO2, TOB2, TOLLIP, TP73, TPBGL, TPCN1, TRABD2B, TRIM10, TRIM56, TRIP13, TRMT44, TRMT9B, TRPC5OS, TRPV6, TSC22D4, TSKU, TSPAN15, TSPAN18, TSPOAP1, TUSC2, UBALD1, UBE2Z, UBN1, UBN2, UBTD1, UNC45B, UNC5A, USH2A, USP46, VANGL2, VASH1, VKORC1, VSIR, VWA5B2, WAPL, WDR47, WDR48, WEE2, WFIKKN2, WIPF2, WNT4, WSCD2, XKR7, XYLT1, YIF1B, YKT6, YWHAG, ZBTB34, ZBTB39, ZBTB40, ZBTB47, ZBTB5, ZBTB7C, ZC3H12D, ZDHHC8, ZFAND1, ZFAND3, ZFTA, ZHX3, ZNF280B, ZNF282, ZNF322, ZNF335, ZNF346, ZNF362, ZNF395, ZNF414, ZNF507, ZNF530, ZNF609, ZNF862, ZSCAN9, ZSWIM4

Column: 13059_2018_1420_MOESM1_ESM.xlsx-Table_S5-Unnamed_5
Caption: tissue was transplanted into mice as described previously to create patient derived xenografts (PDX) [**1**]  Tables S1-S21. (XLSX 1010 kb)
Genes (522): ABCA1, ABCC4, ABCG4, ABHD13, ACAD11, ACKR4, ACOX1, ACTL6A, ACTR6, ADAMTS1, ADGRA2, ADK, AFG2A, AFTPH, AGFG1, AKIRIN1, ALCAM, AMMECR1, ANKRD12, ANKRD13A, ANO5, ANP32A, AP1S2, AP3M2, APLN, APOOL, ARF6, ARFGEF3, ARHGEF38, ARID2, ARL13B, ARL4C, ARL6IP6, ARMCX4, ASCL1, ASPA, ATP1B4, ATP2A2, ATRNL1, BACC1, BACE1, BICD2, BMP2K, BOD1L1, BRIP1, BRK1, C10orf88, C1orf21, C2, C2CD4A, CADM2, CAP1, CAV2, CAVIN1, CBLL1, CCDC144A, CCER1, CCNL1, CCR3, CD34, CD40, CDC14B, CDC42BPA, CDCA7, CDIN1, CDK15, CELF2, CEP55, CERT1, CFAP69, CFAP91, CHD6, CHL1, CLDND1, CLEC2D, CLEC4D, CLINT1, CLK2, CMTM6, CNOT6, CNR1, CNTN5, COL13A1, COL19A1, CPPED1, CRIM1, CSMD1, CSMD2, CTBP2, CTBS, CTDSPL2, CYP26B1, DAG1, DAPP1, DDX52, DENND1B, DIAPH2, DKK2, DLG2, DLG3, DNAJC25, DOCK2, DPH5, DPY19L1, DPY19L4, DTWD2, DUSP1, EBF3, EED, EFHD2, EFNA1, EHD4, EIF5, ELAPOR1, ELAVL2, ELMOD2, EML4, EML5, ENPEP, ENTPD7, ERAP1, ERICH5, ESCO2, ETNK1, F2RL1, F5, FAM117B, FAM120C, FAM13C, FAM91A1, FBN2, FBXL14, FBXL7, FBXO3, FBXO33, FBXO38, FBXO45, FBXO8, FCF1, FEM1A, FEM1C, FGD4, FGD6, FGF11, FGF12, FGFR2, FGL2, FHOD3, FKBP14, FKBP7, FKTN, FLNB, FLT1, FOSL1, FOXP1, FRG2, FRMD4B, FRMD6, FRMPD4, FST, FUT9, FZD6, FZD7, FZD8, G2E3, GAB1, GABRB2, GABRB3, GAS7, GATA3, GCA, GCLC, GLYR1, GNAI1, GPR12, GRM8, GRPEL2, GSK3B, GTF2H3, GUCY1A2, H2AZ2, HBS1L, HCN1, HECW1, HELQ, HEXA, HGF, HLF, HMG20A, HMGN5, HNRNPDL, HOXA9, HOXD13, HTR1F, HYAL4, ID2, IER3IP1, IFNL1, INSC, INTS6L, IRF2, IRX2, ISCA1, ITGA2, JADE1, JAK1, JAK2, JDP2, JRKL, KCNA3, KCTD12, KERA, KIAA0232, KIAA0408, KIAA1549, KIF20B, KLHL24, KLRC4, KMT2D, KMT2E, LCLAT1, LCORL, LIMCH1, LIX1L, LNX2, LPCAT2, LRAT, LRCH2, LRIG3, LRP11, LRP1B, LRP8, LRRC17, LRRC7, LRRTM3, MAML1, MAML2, MAP2K6, MAP3K7CL, MARK1, MCC, MCF2L, MCTP1, MCUR1, MED12L, MED14, MED23, MEGF9, MEIS1, MEOX2, MFAP2, MFHAS1, MGA, MICU3, MIER3, MIGA1, MKNK1, MORC4, MSL2, MSX2, MTREX, MYCBP2, MYL1, MYORG, NAA25, NAIF1, NALF1, NANOS1, NAPG, NBEA, NCK2, NECAB1, NETO1, NEUROD1, NFAT5, NGF, NHS, NIPBL, NOC3L, NOTCH1, NPHP1, NR2C2, NRG1, NSD2, NUFIP2, NUP188, OLFM3, OPCML, OR11A1, PABPC4L, PACSIN2, PALB2, PBX3, PCID2, PCK1, PCNX1, PDE10A, PDIK1L, PDZD2, PER3, PHC3, PHF21A, PHIP, PI15, PIEZO1, PIM3, PINK1, PLCL1, PLD1, PLD5, PLEKHA3, PLEKHA5, PLSCR4, PMEPA1, POLD3, POLR1F, POPDC1, POSTN, POT1, PPIL4, PPP1CC, PPP1R12A, PPP1R15B, PRAC1, PRDM1, PRDM15, PRKCI, PROSER2, PRR16, PRXL2C, PSD2, PTCHD1, PTEN, PTER, PTPN4, PTPRG, PTRH1, PURA, RAB11B, RAB20, RABGGTB, RAC3, RAMAC, RAP1A, RAP2A, RBL2, RBM11, RBM20, RBM27, RBPJ, REEP1, RELL1, REST, REV3L, RFTN2, RGS18, RGS21, RGS5, RHOBTB1, RHOT1, RIC1, RIC3, RIMBP2, RIMOC1, RING1, RNF145, RNF213, RNF214, RNF217, ROCK2, RPAIN, RPRD1A, RPS6KB1, RRAS2, RWDD4, SECISBP2L, SEL1L3, SERTAD2, SH3BP5, SHC1, SHE, SHOX, SIKE1, SLC16A10, SLC16A12, SLC17A2, SLC17A6, SLC1A3, SLC25A24, SLC35A3, SLC38A3, SLC41A1, SLC60A1, SLC6A15, SLC71A1, SLC71A2, SLC7A11, SMAD2, SMARCAD1, SMTNL2, SMURF2, SNF8, SNX1, SNX2, SNX4, SOCS4, SOCS5, SORBS1, SP3, SPAST, SPIN1, SPOPL, SPPL3, SREK1IP1, SS18L1, SSBP2, STAG1, STAG2, STAMBPL1, STAT5B, STEAP2, STEAP4, STIL, STIP1, STK32B, STOX1, STRN3, STUM, STX11, SUV39H2, SYNE3, SYT1, SYT4, SZRD1, TAF9B, TCF12, TEAD1, TENM2, TET2, THAP9, THRB, TJP1, TLL1, TM2D2, TMEM132B, TMEM167A, TMEM185A, TMEM185B, TMEM243, TMEM245, TMEM26, TMEM260, TMEM41B, TMEM67, TMOD2, TMPRSS11E, TP53INP1, TRAK2, TRAPPC8, TREM1, TRIT1, TRPM1, TSHZ1, TSHZ2, TSHZ3, TSPAN6, TTC13, TXNDC9, UBA52, UBE2K, UBLCP1, UBN2, UNC80, USH2A, USP38, USP42, USP44, USP45, USP49, UVRAG, VAMP2, VCPKMT, VIRMA, WAPL, WAS, WDR33, WNT3, WRAP73, XKR3, YIPF4, YY1, ZBTB11, ZBTB2, ZBTB38, ZBTB41, ZC3H12B, ZC3H12C, ZC3H14, ZC3H18, ZC3H6, ZCCHC24, ZDBF2, ZDHHC3, ZFP64, ZFX, ZIC5, ZKSCAN7, ZMYND11, ZNF133, ZNF175, ZNF254, ZNF268, ZNF337, ZNF362, ZNF468, ZNF512B, ZNF557, ZNF569, ZNF616, ZNF621, ZNF800, ZSWIM6

Column: 13059_2018_1420_MOESM1_ESM.xlsx-Table_S5-Unnamed_6
Caption: tissue was transplanted into mice as described previously to create patient derived xenografts (PDX) [**1**]  Tables S1-S21. (XLSX 1010 kb)
Genes (205): AATF, ABCD1, ABO, ACSL3, ADAM8, ADAR, ADCYAP1R1, AK3, AKAP3, AP5Z1, ARAF, ARHGAP31, ARHGAP39, ARHGAP6, ARID3B, ASB16, ASH1L, BCORL1, C10orf90, CACNA2D2, CACTIN, CALR, CALY, CARM1, CCDC142, CCDC169-SOHLH2, CDK5R2, CDKN2A, CELF5, CELSR1, CIAO1, CLSTN1, CMIP, CNIH2, CNN2, CNNM4, CSNK2A1, CTDSP1, CYP2B6, CYP8B1, CYTH1, CYTH2, DBN1, DDTL, DEUP1, DIS3L2, DPF1, DPP9, DPYSL5, DUOXA2, DYRK1A, EEF1A2, EFNA5, EML3, ENTPD2, EPB41L1, ESPN, ETV6, EXTL1, FBXW5, FGFRL1, FKBP8, FLT1, GBP5, GIGYF1, GMDS, GNAI2, GNG7, GPD1, GREM2, GRIN2D, GRM4, GYS1, HDAC10, HOXC11, HRH3, HSPG2, IGF2, IGHMBP2, ILK, INTS15, IQSEC2, ISLR2, KCNQ4, KHDC3L, KIF21B, KMT2D, LDOC1, LIME1, LRRC4B, LRRK1, LSP1, MAFB, MDGA1, MIA2, MIGA2, MLLT6, MMP15, MNT, MTRF1L, MUC21, MVB12A, MYLK2, MYO1D, NAV1, NFIC, NFIX, NISCH, NR5A1, NRARP, NTN5, NUB1, OLFM2, OLIG1, OTOS, OTUB1, PABPC1L2A, PABPC1L2B, PBX1, PCDHA1, PCDHA11, PCDHA12, PCDHA13, PCDHA2, PCDHA3, PCDHA4, PCDHA5, PCDHA6, PCDHA7, PCDHA9, PCDHAC1, PCDHAC2, PDGFRA, PEX26, PFAS, PGS1, PIK3R5, PIM3, PIP5K1C, PITPNM2, PITPNM3, PITX1, PLOD3, POLM, PORCN, PPFIA3, PPP5C, PRELID3A, PRRT1, PRSS22, RAB35, RAP1GAP2, RFNG, RGS5, RIMS3, SAMD4A, SBF1, SCN1B, SCRT1, SEZ6, SFN, SH2D1B, SHISA5, SIGLEC12, SIGLEC7, SLC12A5, SLC17A7, SLC22A13, SLC25A40, SLC25A44, SLITRK1, SNCB, SOHLH2, SOX1, SP2, SPI1, SPRY4, SPTBN4, SREBF2, STK35, STX1A, TBC1D30, TBX1, TMBIM1, TNFRSF8, TNS2, TRIM65, TUBA8, TVP23A, UBE2M, UBE2NL, UBXN6, VGF, WIPF3, WWOX, YIF1B, ZBTB22, ZCCHC3, ZFP3, ZFR2, ZNF385A, ZNF516, ZNF628, ZNF784, ZNF787

Column: 13059_2018_1420_MOESM1_ESM.xlsx-Table_S5-Unnamed_7
Caption: tissue was transplanted into mice as described previously to create patient derived xenografts (PDX) [**1**]  Tables S1-S21. (XLSX 1010 kb)
Genes (246): ABHD2, ACLY, ADAMTSL1, AGAP2, AK2, AK9, ALDH9A1, ANGEL1, ANK3, ANKRD10, ANKRD13A, ANKRD13C, APOH, APP, ARHGAP1, ARHGAP27, ARHGAP31, ARK2N, ARPP19, ATAD1, ATAD2B, ATP11A, ATRX, BCL2L13, BCOR, BEST1, BET1L, BNC1, BORCS5, BTBD6, BTN1A1, CA3, CADPS, CAPN6, CCDC80, CCR3, CD24, CDC20B, CDK1, CDKL2, CHST15, CISD3, CLCN5, CLEC9A, CLRN1, CNGB1, CNIH3, CPEB2, CREBRF, CRK, CRP, CTNND2, CYP2S1, DDA1, DEPP1, DLAT, DLL4, DR1, DUSP9, EDN1, EFNB1, EIF5AL1, ENSA, ENY2, EPC1, EPHA5, ERAP1, EXPH5, EYA1, FAM110B, FAM222B, FAM8A1, FANCD2OS, FBXL14, FBXO30, FCGR2B, FDFT1, FDXACB1, FGF11, FNDC1, FNDC7, FNDC9, FOXN1, FUT9, GABRA3, GANAB, GARRE1, GAS7, GIPR, GNAT1, GOSR2, GPD1L, GPR107, GPR88, GRIP2, HIVEP3, HMOX2, HNF1B, HSPA8, HSPBP1, IGSF9B, IKBIP, IL13RA1, IL1RAP, IL31RA, INHBA, INO80D, IRAG1, IRX5, ITGB3, KCNJ3, KIF6, KIR3DS1, KLHL12, KLHL23, KLHL42, KRR1, LAMC3, LHFPL5, LILRA1, LMNB2, LRCH1, LRRC17, LSM4, LTAP1, LYRM2, MAFF, MCAT, MCU, MED9, MEIS1, MEIS2, MLLT1, MSR1, MYO5B, NF1, NFASC, NFAT5, NR3C2, NSD3, NSF, NUP188, OSBPL3, P2RX1, PAEP, PAFAH1B1, PAIP2, PAPPA, PARG, PATE4, PCMT1, PCP4, PDCD1, PDE4D, PDP2, PELI1, PGM3, PHACTR4, PHOSPHO2-KLHL23, PIGV, PIK3CB, PIR, PITPNC1, PLCB1, PLEKHA6, PLEKHA8, PLEKHS1, PNMA1, POLR1F, PPM1D, PPM1E, PPP1R2, PRKAB2, PSMA4, PTGER3, PTPRB, RAB4A, RAB6B, RAB6D, RAD23B, RAD50, RBM27, RBM7, RCC2, REEP3, RGR, RHOG, RTL6, RUBCNL, SACM1L, SAMD4A, SATB1, SBF2, SESTD1, SETBP1, SEZ6, SHB, SIX3, SLC10A7, SLC16A1, SLC16A2, SLC17A8, SLC24A2, SLC25A21, SLC25A44, SLCO2A1, SNTB2, SNX18, SRGAP3, SSR1, ST8SIA4, STPG4, SV2A, SYNJ1, SYT13, SYT17, TET1, TFCP2L1, TFE3, TIPARP, TMEM184B, TMEM185B, TMEM254, TMLHE, TP53I11, TP53RK, TRIB3, TRIM6, TWF1, UBE2QL1, UBL3, VAMP4, WBP2NL, WNT7A, WTAP, ZFP91, ZIC4, ZKSCAN1, ZMIZ1, ZNF185, ZNF488, ZNF513, ZNF609, ZNF689, ZNF71, ZSCAN29

Column: 13059_2018_1420_MOESM1_ESM.xlsx-Table_S5-Unnamed_8
Caption: tissue was transplanted into mice as described previously to create patient derived xenografts (PDX) [**1**]  Tables S1-S21. (XLSX 1010 kb)
Genes (121): AFF2, AIFM2, AK7, AKAIN1, ALDH1A3, AMFR, AS3MT, BACH1, BCL10, C11orf87, C18orf63, CADM1, CBL, CCDC190, CCDC83, CD47, CECR2, CHMP4B, CLOCK, CRK, DAPK1, DDHD2, DIRAS3, DNAAF6, DNAJB7, DPYSL3, EHBP1, ELAPOR1, ELOC, EPB41L3, EPB41L4B, EPB41L5, FKBP14, FNIP1, FOXG1, FRS2, FXN, GABBR2, GMFB, GPR137C, GPR62, GPR88, GRHL1, HAUS4, HECA, HNRNPA0, HNRNPH3, HTR3E, IL15, ITCH, KCNA6, KCNQ5, KCNV1, KRT36, KRTAP3-3, LCE1B, LGI2, MAP3K7, MASP1, MBD4, MCTP2, MED12L, NEBL, NFATC2, NFATC3, NKRF, OSTM1, PAFAH1B2, PARP11, PHEX, PIK3CG, PLEKHB2, PNP, PNPLA8, POGK, POLR2K, PPP2CA, PRDM1, PRKD3, PRSS23, PRXL2B, PSD3, PSMD9, PSMF1, RAI14, RBM47, RBSN, RHOXF2, RHOXF2B, RIPK1, RND1, RXFP1, SEC31A, SEMA5A, SLC10A7, SLC26A7, SLC30A5, SNX27, SPATA6, SRD5A3, STARD4, STAT3, SYBU, TASP1, TDP1, TENT5C, TMOD2, TRIT1, UBE2H, USP31, USP9X, VAT1L, VDAC1, VPS13A, WDR45B, ZC3H12D, ZDBF2, ZMYM2, ZMYM5, ZNF175, ZNF208

Column: 13059_2018_1420_MOESM1_ESM.xlsx-Table_S5-Unnamed_9
Caption: tissue was transplanted into mice as described previously to create patient derived xenografts (PDX) [**1**]  Tables S1-S21. (XLSX 1010 kb)
Genes (33): ATAD2B, BMP7, C1QTNF3, CAVIN2, DAB2IP, EMP2, FMN2, IRAK1BP1, IRS2, KIAA0232, MSRA, PABIR3, PEX12, PLCH1, PLIN1, RABGEF1, RABIF, RNASE11, RSPO4, SAR1B, SOX2, SSX1, SSX2, SSX2B, SSX3, SSX4, SSX4B, SSX5, TCL1A, TMEM263, TRIAP1, TSPAN12, ZZEF1

Column: 13059_2018_1420_MOESM1_ESM.xlsx-Table_S5-Unnamed_10
Caption: tissue was transplanted into mice as described previously to create patient derived xenografts (PDX) [**1**]  Tables S1-S21. (XLSX 1010 kb)
Genes (901): AAMP, ABCA2, ABCF1, ABCF2, ABCG4, ABR, ABTB1, ACACA, ACE, ACSF3, ACTMAP, ACTN4, ACTR3, ACVR1B, ACVRL1, ADAMTS14, ADAMTS2, ADAMTSL3, ADAP1, ADARB2, ADD1, ADGRA2, ADGRF3, ADGRG3, ADGRL1, ADORA1, AGAP2, AGPAT3, AHCYL1, AKT1S1, ALDH3B1, ALDH4A1, ALKBH5, ALPG, ALX4, AMACR, ANKRD13B, ANPEP, AOC3, AOPEP, AP5B1, APC2, APLN, AQP2, ARAP3, ARC, ARHGAP1, ARHGAP32, ARHGAP36, ARHGAP39, ARHGAP4, ARHGAP40, ARHGAP6, ARHGDIA, ARHGEF40, ARID3B, ARL2BP, ARMC3, ARNT2, ARRB1, ARRB2, ASB14, ASB6, ASCC1, ASIC4, ASPNAT, ATF7, ATG13, ATG4B, ATP2A2, ATP2B2, ATP5IF1, ATP5MF-PTCD1, AVPR1A, B4GALT2, BAHCC1, BAP1, BBS10, BCAM, BCL11A, BCL2L13, BCL6, BHMT2, BMERB1, BMP8B, BOD1L1, BPTF, BRAT1, BSDC1, BST1, BTF3L4, BTN2A2, BTRC, C10orf71, C1QL1, C2orf72, CABLES1, CABP7, CACNA1B, CADM3, CAMK2G, CAPN15, CAPN5, CARMIL3, CARNS1, CBFA2T3, CBX6, CBX7, CCDC141, CCDC85C, CCDC88C, CD151, CD300LG, CD320, CDC42SE1, CDCP1, CDK16, CDK17, CDK18, CDKAL1, CDR2L, CELF1, CELF3, CELF5, CELSR3, CENPP, CEP170B, CEP85, CERS1, CES3, CFAP410, CHD5, CHL1, CHMP6, CHMP7, CIAO1, CILK1, CIMAP1D, CLCN5, CLCN7, CLCNKA, CLCNKB, CLDN18, CLDN19, CLDN3, CLDND1, CLEC16A, CLEC4G, CLIP3, CLPTM1, CLSTN1, CLTB, CMIP, CNIH2, CNN1, CNP, CNPY4, CNR1, CNTNAP1, COL1A1, COL23A1, COL9A2, COMT, COPS7B, COTL1, COX10, COX8A, CPEB3, CPLX2, CPLX3, CPNE2, CPNE5, CPSF7, CPTP, CRABP2, CRAMP1, CREB3L1, CRISPLD1, CRTC1, CRYBG2, CSF1, CSF3R, CSNK1G1, CTDP1, CTIF, CTNS, CTXN1, CUEDC1, CX3CL1, CYB561A3, CYB5R3, CYFIP2, CYP26B1, CYP2W1, CYTH1, DAB2IP, DACT2, DAG1, DAP, DBF4B, DCAF7, DDX42, DENND2B, DHPS, DHX34, DHX8, DIAPH1, DLGAP4, DMTN, DNAAF19, DNAJB5, DNAJC30, DNASE1L1, DND1, DNM1, DOC2B, DPY19L2, DPYSL5, DTX4, DUSP3, DUSP7, DUSP8, DUSP9, EBF2, EDAR, EEF2K, EEF2KMT, EEFSEC, EFHD2, EFNA1, EFNA2, EFNA3, EFNB1, EFNB3, EHMT1, EIF4E2, EIF4G1, EIF5, ELFN2, ELK1, ENG, ENGASE, ENOSF1, EPHB6, ERC1, ERF, ERG, ERMAP, ESPN, EVC, EXOSC2, EYA3, FADS2, FAIM2, FAM107A, FAM131B, FAM163A, FAM170B, FAM219A, FAM78A, FAM86B1, FBXL16, FBXL18, FBXO41, FBXW8, FCER1G, FGD1, FGF1, FGF19, FIBCD1, FKBP5, FLNB, FMNL1, FOXI1, FOXP2, FOXP4, FRMPD3, FSTL3, FTO, G6PC1, G6PD, GAB1, GAB2, GALNT16, GAST, GBP6, GDF6, GFI1, GIMAP6, GIN1, GINS2, GIPC3, GIT2, GJB3, GLIS2, GLYR1, GM2A, GNAI2, GNAO1, GNAT1, GNB3, GNB5, GNG13, GNG4, GOLGA3, GOSR2, GPBP1L1, GPR107, GPR146, GPR153, GPR173, GPR37L1, GPRIN1, GRAMD1B, GRIK3, GRIP2, GRM2, GRM4, GTF2H5, H3-3B, HAPLN4, HCFC1, HDAC6, HDGF, HES6, HGH1, HHIPL1, HIP1R, HLA-DOB, HLA-DRA, HMBOX1, HMG20B, HMOX2, HNRNPUL1, HOMER2, HOXA7, HOXB1, HPCAL4, HPSE2, HS1BP3, HS3ST2, HS6ST1, HSPB6, HSPG2, HTR6, IFNAR2, IFT56, IGDCC4, IGFBP5, IL17C, IL2RB, ILDR1, INO80, INPPL1, IP6K1, IQSEC2, IQSEC3, IRF2, IRF2BP1, IRF5, ITCH, ITGA3, ITIH4, ITK, JADE2, JKAMP, JMJD8, JPH3, JPH4, KAZALD1, KBTBD13, KCNG1, KCNIP3, KCNK3, KCNK5, KCNS1, KCTD10, KCTD20, KDM4A, KDM6B, KDM8, KDSR, KIAA0513, KIAA0930, KIF1A, KIF21B, KIF23, KIF24, KIF3C, KIFC2, KLF15, KLF16, KLHL18, KLHL25, KLHL26, KLHL8, KLK4, KLK5, KLK7, KMT2B, KPNA6, KRT5, KRTAP5-9, L3MBTL2, LARP1, LDLRAP1, LHX3, LHX6, LIME1, LIN52, LINGO1, LLGL1, LMF1, LMF2, LMOD1, LMX1B, LOC102724428, LOXL3, LPO, LRP1, LRP3, LRRC14, LRRC46, LRRC75A, LRTM2, LY6G5C, LYNX1, LZTS1, MAB21L3, MAF1, MAGI3, MAN1C1, MAP2K7, MAP3K14, MAP6D1, MAPK1, MAPKAPK3, MARVELD1, MATCAP1, MATN1, MAU2, MCRS1, MDFI, MDGA1, MECP2, MEF2B, MEF2D, MEGF6, MEN1, MESD, MFAP1, MFGE8, MGAT5, MGLL, MID2, MIER2, MLLT1, MLST8, MMGT1, MMP14, MOB3A, MOCS1, MPRIP, MPZL2, MRI1, MRTO4, MSI1, MSX1, MTA3, MTCL2, MTTP, MVB12B, MXD3, MYBL2, MYL12A, MYO1C, MYRF, NAA60, NALF2, NANOS2, NAP1L3, NAPA, NATD1, NCKAP5L, NCOR2, NCS1, NCSTN, NDEL1, NDOR1, NDRG4, NECTIN1, NFAM1, NFASC, NFIC, NFIX, NGFR, NHSL1, NKD1, NKG7, NKIRAS2, NME4, NMNAT2, NMT1, NPEPL1, NPLOC4, NPM2, NPTX1, NPTXR, NR2C2, NR5A1, NR6A1, NRN1L, NTRK2, NTRK3, OLFML2A, OPN4, OR10W1, OSBP2, OSCAR, OSER1, OTOF, PACS1, PADI2, PAK4, PALM2AKAP2, PANX2, PAQR4, PARP3, PARVG, PAX7, PAX8, PCSK1N, PDE4D, PEDS1, PER1, PEX14, PEX26, PFKFB4, PGPEP1, PHF8, PHKG2, PHLDA2, PHLDB1, PI16, PI4K2A, PIANP, PIK3R6, PITPNM2, PJA2, PKDCC, PKIG, PKLR, PKM, PKNOX1, PKNOX2, PKP1, PKP2, PLA2G2F, PLAGL2, PLBD2, PLEC, PLEKHB1, PLEKHG4, PLEKHM3, PLEKHO2, PLXDC2, PLXNA1, PML, PMM2, PNCK, PODXL, POLDIP2, POLR1A, POR, POU2F2, PPARD, PPARGC1B, PPIE, PPIL2, PPL, PPM1F, PPM1H, PPP1R11, PPP1R16B, PPP2R5E, PPP3R2, PPP4R1, PRAF2, PRCC, PRCD, PRELID1, PRELP, PRKACA, PRKACG, PRKAR2A, PRKCA, PRLHR, PRODH, PROM2, PRR3, PRR5, PTBP1, PTCD1, PTP4A3, PTPA, PTPN11, PTPRF, PUM1, PYDC1, RAB11B, RAB11FIP5, RAB15, RAB35, RAB5A, RAB6B, RAF1, RALGDS, RAP1GAP2, RARA, RASD2, RASSF4, RAVER1, RBM20, RBPMS, RCE1, RCN3, REEP2, RELA, RELT, REXO1, RFLNB, RFNG, RGS5, RIPOR2, RNF169, RNF20, RNF38, RNF40, RNF44, RNPEPL1, RPIA, RPL28, RUFY4, RUNDC3A, RUNX3, RXRB, S1PR3, SAMD4B, SBK1, SBK3, SBNO2, SCAMP5, SCARB1, SCG5, SCN8A, SCRT1, SDC3, SDK1, SDK2, SEMA3F, SEMA4C, SEMA6A, SEMA7A, SEPSECS, SERF2, SGSH, SGTA, SH2B1, SH3PXD2A, SH3PXD2B, SHANK1, SHANK3, SHB, SHISA6, SHISA7, SHISA9, SIGLEC14, SIK1, SIPA1L3, SLA2, SLC12A4, SLC12A5, SLC18A3, SLC1A3, SLC24A2, SLC25A23, SLC29A3, SLC29A4, SLC2A8, SLC35A4, SLC35F5, SLC36A4, SLC38A12, SLC38A3, SLC38A7, SLC43A2, SLC44A2, SLC45A2, SLC46A1, SLC48A1, SLC4A11, SLC5A5, SLC6A1, SLC6A17, SLC6A6, SLC8A2, SLC9A7, SLC9A8, SLC9B2, SLCO2B1, SLCO3A1, SMAD7, SMARCD2, SMPD3, SMYD1, SMYD5, SND1, SNED1, SNPH, SNX19, SOCS3, SON, SOX7, SP4, SPINK4, SPNS2, SPOCK2, SPOP, SPRN, SPSB1, SPTB, SREBF1, SRF, SRMS, SRRM3, SRRM4, SRSF7, ST3GAL1, ST3GAL3, ST6GALNAC2, ST8SIA2, STAC2, STC1, STK17B, STK32B, STK35, STK40, STPG1, STRA6, STRBP, STUM, SUPT3H, SUV39H1, SYCE2, SYN2, SYNDIG1L, SYNGR2, SYNGR3, SYNJ1, SYNPO, TADA2B, TAGLN, TANC2, TAOK2, TAP2, TBC1D16, TBL1XR1, TCF7L1, TET3, TEX264, TFAP4, TFE3, TGFBR3, TGM2, THRA, THY1, TINAGL1, TIPE2, TJAP1, TLN1, TLNRD1, TLX1, TM2D3, TM9SF4, TMC7, TMCC2, TMCC3, TMEM109, TMEM119, TMEM121, TMEM150A, TMEM151B, TMEM179, TMEM185B, TMEM201, TMEM222, TMEM229B, TMEM41A, TMEM43, TMEM52, TMEM54, TMEM9, TMPRSS13, TMPRSS6, TNFAIP1, TNK1, TNRC18, TOB2, TOLLIP, TOM1L2, TOR4A, TOX2, TPD52L1, TRABD, TRABD2B, TRAF1, TRAF7, TRAPPC9, TRARG1, TRIM28, TRIM58, TRIM62, TRMT61A, TRPM3, TRPS1, TRPV3, TSPAN33, TTC7B, TTL, TTLL6, TTYH3, TUSC2, TXLNA, TXN2, TYK2, TYSND1, UBA1, UBAP1, UBE2O, UNC119B, URM1, USF2, USP24, UTP25, VAMP1, VAV2, VAX1, VDR, VGF, VPS37C, VPS72, VSTM4, VTCN1, VWA3A, WARS1, WASHC4, WBP2, WDR18, WDR48, WDR7, WDTC1, WFIKKN2, WIPF2, XRCC2, XXYLT1, YIF1B, YJU2B, YPEL1, YY1AP1, ZBTB2, ZBTB39, ZBTB4, ZBTB40, ZBTB46, ZC3H18, ZC3H7B, ZCCHC24, ZDHHC18, ZFP41, ZFR2, ZKSCAN8, ZMIZ1, ZMIZ2, ZNF106, ZNF136, ZNF180, ZNF20, ZNF219, ZNF275, ZNF319, ZNF345, ZNF385A, ZNF395, ZNF418, ZNF551, ZNF592, ZNF594, ZNF609, ZNF672, ZNRF1, ZNRF3

Column: 13059_2018_1420_MOESM1_ESM.xlsx-Table_S5-Unnamed_11
Caption: tissue was transplanted into mice as described previously to create patient derived xenografts (PDX) [**1**]  Tables S1-S21. (XLSX 1010 kb)
Genes (157): AASS, ABI1, ADGRV1, AKIRIN2, ALG10B, AMIGO2, ANK3, AQP4, ARHGAP12, ARHGAP31, ASXL1, BAZ1A, BCL11B, BLTP3A, BNIP2, BTG1, C11orf71, C8orf44-SGK3, CAPN1, CARM1, CARNS1, CCDC60, CCDC85A, CCND2, CDKAL1, CDKL4, CHSY3, CISD2, CKS1B, CNOT6L, CNR1, COL24A1, COL5A2, COMMD6, CPEB2, CPEB3, CSGALNACT1, CSRNP3, CXorf38, DCAF12L1, DCUN1D1, DCUN1D3, DENND5B, DIAPH3, DLG1, DLST, DNMT3A, EDA2R, ELL2, ELOVL4, FAM120C, FIGN, GCSAML, GGA3, GMFB, GRIA2, GTF3C1, HDGFL3, HERC4, HKDC1, KAT2B, KCNJ1, KCNMB2, KIF13A, LDAH, LPGAT1, MAGI3, MAGT1, MAOA, MAP3K1, MARK1, MATN2, MESP1, MMAA, MR1, MTPN, MYH10, MYO6, NAP1L1, NCOA3, NETO1, NIPA1, NPAT, NPPC, NRP1, NTRK2, NUDCD1, PAFAH1B2, PBX1, PDCD2, PDGFRA, PIGO, PIP4K2A, PITRM1, PKD2, PLXDC2, PSD3, PTX3, QTMAN, RAB9B, RAC2, RAD23B, RANBP9, RAP1GDS1, RASSF3, RBM46, RCAN2, RCOR3, RNF166, RNF2, RYBP, SAMD3, SCN4A, SETD7, SGK3, SH2D1A, SIRT7, SLC12A6, SLC17A6, SLC25A36, SLC35D1, SMG1, SORT1, SOX2, SP4, SRGAP1, SRSF10, STAU2, STK17A, STK38L, STMN1, STRN3, TDP1, TFCP2, TLNRD1, TMEM132C, TMEM178A, TMEM38B, TP53INP1, TRIAP1, TTL, TXNDC12, UBQLN1, UBR3, WDFY1, XAF1, YAE1, ZBED2, ZC3H7B, ZCCHC2, ZDHHC11, ZDHHC11B, ZFAND3, ZNF12, ZNF480, ZNF621, ZNF737
